Paper: PMC8551995
Source: Rummagene, which extracts columns of genes from supplementary tables. Genes are given as human symbols even where the study used another organism, and not in the table's order.

Column: CNR2-4-e1340.nxml--GENE
Caption: et al, 171 using whole‐genome admixture mapping analysis, identified a 3.8 mb region at 8q**2**  Nine Genes in 3.8 Mb region of 8q24 conferring higher risk to AA men 171C‐MYCMTSS1SQLEZNF572C8orf36KIAA196 (also known as WASHC5)TRIB1FAM84B (also known as LRATD2)TMEM75
Genes (5): MTSS1, NSMCE2, SQLE, TRIB1, ZNF572
